Paper: PMC11602595
Gene lists read by software from the paper's tables and supplementary files (Rummagene). Names were converted to human gene symbols, whatever the organism studied; row order is not kept.

Column: mmc9.docx-3-Gene_symbol
Genes (10): ACACA, CPT1A, CYP11A1, FASN, GAPDH, HSD3B1, PNPLA2, SCP2, SREBF1, STAR
